Paper: PMC10243742
Gene lists read by software from the paper's tables and supplementary files (Rummagene). Names were converted to human gene symbols, whatever the organism studied; row order is not kept.

Column: jciinsight-8-143071-s197.pdf-20-Angiogenesis
Caption: Supplemental data
Genes (11): KDR, TEK, GRN, HMGA2, CYP1B1, ETS1, THBS1, F3, KLF4, SPHK1, RHOB

Column: jciinsight-8-143071-s197.pdf-20-Oxidative_phosphorylation_and_glycolysis
Caption: Supplemental data
Genes (19): MT-CO3, ME1, DLAT, PFKP, PFKL, ACO1, IDH2, GYG1, ENO2, FOXK1, MT-ND2, PDP2, NDUFC1, GPI, MT-ATP6, PGM1, ALDOC, MT-ND3, HK2
